Paper: PMC10727664
Source: Rummagene, which extracts columns of genes from supplementary tables. Genes are given as human symbols even where the study used another organism, and not in the table's order.

Column: medi-102-e36639-s001.xlsx-Table_1-Unnamed_1; medi-102-e36639-s002.xlsx-Table_1-Table_S2_Heterogeneity_and_horizontal_pleiotropy_tests_of_forty-one_inflammatory_cytokines_on_Acne
Genes (23): KITLG, IL5, IL17A, IL4, CCL5, IL13, CSF1, IL10, VEGFA, IL9, CCL2, MIF, TNFSF10, IL7, IL6, CCL7, IL18, CCL27, CSF3, CXCL1, HGF, CXCL9, IL2
